Source: Rummagene, which extracts columns of genes from supplementary tables. Genes are given as human symbols even where the study used another organism, and not in the table's order.

Genes (717): A1CF ABRAXAS1 ABRAXAS2 ACTB ACTL6A ACTL6B ACTR3B ACTR5 ACTR6 ACTR8 ADNP AEBP2 AICDA AIRE ALKBH1 ANP32A ANP32B ANP32E APBB1 APEX1 APOBEC1 APOBEC2 APOBEC3A APOBEC3B APOBEC3C APOBEC3D APOBEC3F APOBEC3G APOBEC3H ARID1A ARID1B ARID2 ARID4A ARID4B ARRB1 ASF1A ASF1B ASH1L ASH2L ASXL1 ASXL2 ASXL3 ATAD2 ATAD2B ATF2 ATF7IP ATM ATN1 ATR ATRX ATXN7 ATXN7L3 AURKA AURKB AURKC BABAM1 BABAM2 BACC1 BAHD1 BANP BAP1 BARD1 BAZ1A BAZ1B BAZ2A BAZ2B BCOR BCORL1 BMAL1 BMI1 BPTF BRCA1 BRCA2 BRCC3 BRD1 BRD2 BRD3 BRD4 BRD7 BRD8 BRD9 BRDT BRMS1 BRMS1L BRPF1 BRPF3 BRWD1 BRWD3 BUB1 CARM1 CBX1 CBX2 CBX3 CBX4 CBX5 CBX6 CBX7 CBX8 CDC6 CDC73 CDK1 CDK17 CDK2 CDK3 CDK5 CDK7 CDK9 CDY1 CDY1B CDY2A CDY2B CDYL CDYL2 CECR2 CENPC CHAF1A CHAF1B CHD1 CHD1L CHD2 CHD3 CHD4 CHD5 CHD6 CHD7 CHD8 CHD9 CHEK1 CHRAC1 CHTOP CHUK CIT CLNS1A CLOCK CRB2 CREBBP CSNK2A1 CTBP1 CTBP2 CTCF CTCFL CTR9 CUL1 CUL2 CUL3 CUL4A CUL4B CUL5 CXXC1 DAPK3 DAXX DDB1 DDB2 DDX21 DDX50 DEK DMAP1 DNAJC1 DNAJC2 DND1 DNMT1 DNMT3A DNMT3B DNMT3L DNTTIP2 DOT1L DPF1 DPF2 DPF3 DPPA3 DPY30 DR1 DTX3L DZIP3 E2F6 EED EHMT1 EHMT2 EID1 EID2 EID2B ELP1 ELP2 ELP3 ELP4 ELP5 ELP6 EMSY ENY2 EP300 EP400 EPC1 EPC2 ERBB4 ERCC6 EXOSC1 EXOSC2 EXOSC3 EXOSC4 EXOSC5 EXOSC6 EXOSC7 EXOSC8 EXOSC9 EYA1 EYA2 EYA3 EYA4 EZH1 EZH2 FBL FBRS FBRSL1 FOXA1 FOXO1 FOXP1 FOXP2 FOXP3 FOXP4 GADD45A GADD45B GADD45G GATAD1 GATAD2A GATAD2B GFI1 GFI1B GLYR1 GSE1 GTF2I GTF3C4 HASPIN HAT1 HCFC1 HCFC2 HDAC1 HDAC10 HDAC11 HDAC2 HDAC3 HDAC4 HDAC5 HDAC6 HDAC7 HDAC8 HDAC9 HDGF HDGFL2 HELLS HIF1AN HINFP HIRA HIRIP3 HJURP HLCS HLTF HMG20A HMG20B HMGB1 HMGN1 HMGN2 HMGN3 HMGN4 HMGN5 HP1BP3 HR HSPA1A HSPA1B HUWE1 IKZF1 IKZF3 ING1 ING2 ING3 ING4 ING5 INO80 INO80B INO80C INO80D INO80E JADE1 JADE2 JADE3 JAK2 JARID2 JDP2 JMJD1C JMJD6 KANSL1 KANSL2 KANSL3 KAT2A KAT2B KAT5 KAT6A KAT6B KAT7 KAT8 KDM1A KDM1B KDM2A KDM2B KDM3A KDM3B KDM4A KDM4B KDM4C KDM4D KDM4E KDM5A KDM5B KDM5C KDM5D KDM6A KDM6B KDM7A KDM8 KEAP1 KMT2A KMT2B KMT2C KMT2D KMT2E KMT5A KMT5B KMT5C L3MBTL1 L3MBTL2 L3MBTL3 L3MBTL4 LAS1L LBR LEO1 LRWD1 MAP3K7 MAPKAPK3 MASTL MAX MAZ MBD1 MBD2 MBD3 MBD4 MBD5 MBD6 MBIP MBTD1 MCRS1 MDC1 MEAF6 MECP2 MEN1 MGA MLLT1 MLLT10 MLLT6 MORF4L1 MORF4L2 MOV10 MPHOSPH8 MRGBP MSH6 MSL1 MSL2 MSL3 MST1 MTA1 MTA2 MTA3 MTF2 MYBBP1A MYO1C MYSM1 NAA60 NAP1L1 NAP1L2 NAP1L4 NASP NAT10 NBN NCOA1 NCOA2 NCOA3 NCOA6 NCOR1 NCOR2 NEK6 NEK9 NFRKB NFYB NFYC NIPBL NOC2L NPAS2 NPM1 NPM2 NSD1 NSD2 NSD3 NSL1 NUCLEOLIN OGA OGT PADI1 PADI2 PADI3 PADI4 PAF1 PAGR1 PAK2 PARG PARP1 PARP2 PARP3 PAXIP1 PBK PBRM1 PCGF1 PCGF2 PCGF3 PCGF5 PCGF6 PCNA PDP1 PELP1 PHC1 PHC2 PHC3 PHF1 PHF10 PHF12 PHF13 PHF14 PHF19 PHF2 PHF20 PHF20L1 PHF21A PHF8 PHIP PIWIL4 PKM PKN1 POGZ POLE3 PPARGC1A PPM1G PPP2CA PPP4C PPP4R2 PPP4R3A PPP4R3B PRDM1 PRDM11 PRDM12 PRDM13 PRDM14 PRDM16 PRDM2 PRDM4 PRDM5 PRDM6 PRDM7 PRDM8 PRDM9 PRKAA1 PRKAA2 PRKAB1 PRKAB2 PRKAG1 PRKAG2 PRKAG3 PRKCA PRKCB PRKCD PRKDC PRMT1 PRMT2 PRMT5 PRMT6 PRMT7 PRMT8 PRMT9 PRPF31 PRR14 PSIP1 RAD51 RAD54B RAD54L RAD54L2 RAG1 RAG2 RAI1 RARA RB1 RBBP4 RBBP5 RBBP7 RBX1 RCC1 RCOR1 RCOR3 REST RING1 RIOX1 RIOX2 RLIM RMI1 RNF168 RNF2 RNF20 RNF40 RNF8 RPS6KA3 RPS6KA4 RPS6KA5 RRP8 RSF1 RUVBL1 RUVBL2 RYBP SAFB SAP130 SAP18 SAP25 SAP30 SAP30L SATB1 SATB2 SCMH1 SCML2 SCML4 SENP1 SENP3 SET SETD1A SETD1B SETD2 SETD3 SETD5 SETD6 SETD7 SETDB1 SETDB2 SETMAR SF3B1 SF3B3 SFMBT1 SFMBT2 SFPQ SGF29 SHPRH SIN3A SIN3B SIRT1 SIRT2 SIRT6 SIRT7 SKP1 SLF1 SMARCA1 SMARCA2 SMARCA4 SMARCA5 SMARCAD1 SMARCAL1 SMARCB1 SMARCC1 SMARCC2 SMARCD1 SMARCD2 SMARCD3 SMARCE1 SMYD1 SMYD2 SMYD3 SMYD4 SNAI2 SP1 SP100 SP140 SPEN SPOP SRCAP SRSF1 SRSF3 SS18L1 SS18L2 SSRP1 STK4 SUDS3 SUPT16H SUPT3H SUPT6H SUPT7L SUV39H1 SUV39H2 SUZ12 SYNCRIP TADA1 TADA2A TADA2B TADA3 TAF1 TAF10 TAF12 TAF1L TAF2 TAF3 TAF4 TAF5 TAF5L TAF6 TAF6L TAF7 TAF8 TAF9 TAF9B TBL1XR1 TDG TDRD3 TDRD7 TDRKH TET1 TET2 TET3 TEX10 TFDP1 TFPT TLE1 TLE2 TLE4 TLK1 TLK2 TNP1 TNP2 TONSL TOP2A TOP2B TP53 TP53BP1 TRIM16 TRIM24 TRIM27 TRIM28 TRIM33 TRRAP TSSK6 TTK TYW5 UBE2A UBE2B UBE2D1 UBE2D3 UBE2E1 UBE2H UBE2N UBE2T UBN1 UBR2 UBR5 UBR7 UCHL5 UHRF1 UHRF2 UIMC1 USP11 USP12 USP15 USP16 USP17L2 USP21 USP22 USP3 USP36 USP44 USP46 USP49 USP7 UTY VDR VPS72 VRK1 WAC WDR5 WDR77 WDR82 WSB2 YAF2 YEATS2 YEATS4 YWHAB YWHAE YWHAZ YY1 ZBTB16 ZBTB33 ZBTB7C ZCWPW1 ZFP57 ZGPAT ZHX1 ZMYM2 ZMYM3 ZMYND11 ZMYND8 ZNF217 ZNF516 ZNF532 ZNF541 ZNF592 ZNF687 ZNF711 ZNHIT1 ZRANB3 ZZZ3
Column: peerj-14-20703-s003.xlsx-Sheet1-symbol

Genes (1968): A2M AADAC AAK1 ABAT ABCA5 ABCB1 ABCB7 ABCC3 ABCG1 ABHD17B ABLIM3 ABR ACACB ACAP2 ACKR1 ACKR3 ACKR4 ACOT11 ACOT9 ACOX2 ACP3 ACSF2 ACSL1 ACSL4 ACSL5 ACSM3 ACTA2 ACTG2 ACTN1 ACTR3B ACVR1 ADAM15 ADAMTS13 ADAMTS3 ADAMTS8 ADAMTSL3 ADAP2 ADCY1 ADCY9 ADGRA2 ADGRB2 ADGRF5 ADGRG3 ADGRG6 ADGRL4 ADH1B ADH6 ADIPOQ ADIRF ADISSP ADRB2 AEBP1 AFAP1 AFF4 AFM AGMAT AGPAT4 AGPAT5 AGR2 AGTR1 AGXT AHCY AHNAK AHNAK2 AHR AIF1 AIMP1 AIPL1 AKAP12 AKR1B10 AKR1C1 AKT3 ALB ALCAM ALDH18A1 ALDH2 ALDH3B2 ALG13 ALLC ALOX5 AMFR AMOTL2 ANGPTL2 ANK2 ANKH ANKMY2 ANKRD36 ANKRD55 ANKZF1 ANOS1 ANPEP ANXA4 ANXA6 ANXA9 AOC1 AOC3 AP1B1 AP1G1 AP1M2 AP1S2 AP4E1 APEH APEX2 APLNR APOB APOBR APOL1 APOL3 APOLD1 APOO AQP1 AQP3 AQP9 AREL1 ARFGAP3 ARFGEF1 ARG2 ARHGAP28 ARHGAP32 ARHGAP6 ARHGDIB ARHGEF10L ARHGEF2 ARHGEF28 ARHGEF3 ARHGEF5 ARHGEF6 ARK2N ARL3 ARL6IP5 ARPC1B ARRB2 ARSB ARSD ARSL ASAP2 ASCL1 ASF1B ASL ASPA ASPH ASPN ASRGL1 ATAD2 ATF6 ATG13 ATG2A ATG5 ATP11A ATP11B ATP1A1 ATP1A2 ATP2A2 ATP2A3 ATP2B1 ATP2B3 ATP2B4 ATP4A ATP4B ATP6V1A ATP6V1B1 ATP6V1G1 AVPR1A B3GNT3 B4GALT3 B4GALT4 B9D1 BACE1 BAHCC1 BAK1 BASP1 BATF BCAM BCAR3 BCHE BCL2L2 BCO1 BDH1 BFSP2 BGN BICC1 BIK BIN2 BLTP3B BLVRB BMP5 BNC1 BNC2 BNIP2 BNIP3 BRDT BRINP1 BRWD1 BSPRY BTBD3 BTK BTN3A3 BUB1 C1QA C1QB C1QTNF3 C1RL C1S C1orf21 C1orf54 C1orf56 C2orf68 C3 C3AR1 C3orf18 C4BPA C7 C8B CA14 CA3 CACFD1 CACNA1C CACNA2D3 CADM4 CALB1 CALB2 CALD1 CALML4 CAMK1G CAMK2A CAMK2G CAND2 CAPRIN1 CAPZA2 CASKIN2 CASP10 CASQ1 CASQ2 CASS4 CATSPERB CAV1 CAV2 CAVIN1 CAVIN2 CAVIN3 CBLN1 CBX6 CBX7 CCDC102B CCDC69 CCL16 CCL19 CCL2 CCL21 CCL5 CCL7 CCN5 CCNB1 CCND2 CCPG1 CCR2 CCR5 CCR8 CCR9 CCSER2 CD14 CD151 CD163 CD1C CD226 CD24 CD244 CD2AP CD33 CD34 CD48 CD52 CD55 CD6 CD7 CD74 CD79B CD93 CDC42 CDC42EP1 CDC42EP2 CDC50B CDC5L CDC6 CDCP1 CDH1 CDH12 CDH13 CDH18 CDH19 CDH5 CDH6 CDHR1 CDK1 CDK10 CDK16 CDK2AP2 CDK5R2 CDKN2C CDS1 CEACAM1 CELF2 CELSR2 CENPM CEP112 CEP41 CEP70 CFAP46 CFB CFH CFP CH25H CHAC1 CHD5 CHEK2 CHI3L1 CHKA CHL1 CHML CHMP1B CHN1 CHODL CHRDL1 CHRNA10 CHRNA9 CHRNB1 CHRND CHST15 CHST5 CILK1 CILP CISH CKMT2 CKS2 CLBA1 CLCN4 CLDN10 CLDN15 CLDN3 CLDN4 CLDN5 CLDN7 CLDN8 CLEC10A CLEC4A CLEC7A CLIC2 CLIC4 CLIC5 CLIP1 CLIP3 CLN3 CLPB CLU CLUH CLUL1 CMA1 CNDP2 CNKSR1 CNN1 CNN3 CNOT8 CNR1 COA3 COBLL1 COCH COL11A1 COL14A1 COL15A1 COL1A2 COL6A1 COL6A2 COL6A3 COL7A1 COL8A2 COL9A3 COLEC12 COMMD4 COPZ2 CORT COXFA4L2 CP CPA2 CPA3 CPE CPEB1 CPLX2 CPM CPPED1 CPQ CPVL CRABP2 CRAT CREBL2 CRISP2 CRISP3 CRTAM CRY1 CRYBG3 CSF1 CSF1R CSF2RB CSF3R CSGALNACT1 CSGALNACT2 CSPG4 CSRP1 CST1 CST3 CST7 CSTA CTF1 CTH CTNNBIP1 CTSF CTSG CTSK CTSS CTSW CUTC CUZD1 CWH43 CX3CL1 CX3CR1 CXCL1 CXCL11 CXCL12 CXCL2 CXCL6 CXXC4 CYBB CYBRD1 CYLC2 CYP11A1 CYP17A1 CYP24A1 CYP26A1 CYP26B1 CYP2C9 CYP3A5 CYP3A7-CYP3A51P CYP4F12 CYREN CYRIB CYTH3 CYTIP CYTL1 DAP DAXX DCAF17 DCHS1 DCLK1 DCTN5 DCTPP1 DDO DDR2 DDX49 DDX52 DECR2 DEFB1 DENND1B DEPTOR DERA DES DHCR24 DHRS7B DIO1 DIPK1A DIXDC1 DKK3 DLG5 DLX5 DMC1 DMD DMTN DNAJB4 DNAJC11 DNAJC16 DNAL4 DNALI1 DNASE1L3 DNMT3A DOCK2 DOCK4 DOCK5 DOCK9 DPEP1 DPEP2 DPF3 DPH2 DPT DPYD DPYSL3 DRC9 DRD4 DSCC1 DSE DSP DST DSTN DTNB DUOX1 DUSP3 DUSP4 DUSP7 DVL3 DYNC1I1 DYNLT3 DYRK3 EBF2 EBP ECHS1 ECI1 ECM2 EDC3 EDN3 EDNRB EEF1E1 EFEMP1 EFEMP2 EFHC1 EFHC2 EGFL7 EHBP1L1 EHD1 EHD2 EHD3 EHF EHMT1 EIF6 EIPR1 ELAPOR1 ELF3 ELK3 ELK4 ELMO1 ELP3 EMCN EMID1 EMILIN1 EML1 EMP1 EMP3 EN1 EN2 ENO1 ENO2 ENOX1 ENTPD1 ENTPD7 ENTREP1 ENTREP3 EOLA2 EPAS1 EPB41L2 EPB41L3 EPB41L4B EPCAM EPHA1 EPHA3 EPHA4 ERBB2 ERBB3 ERG ERGIC3 ERMP1 ERVMER34-1 ESM1 ESRP1 ESRRA ETNK1 ETV4 EVI2A EVI2B EVI5 EXO1 EXO5 EXOSC9 EXPH5 F11R F13A1 F3 F5 F8 FABP4 FAM107A FAM110B FAM110D FAM117A FAM124B FAM149A FAM174B FARSA FASTKD5 FAT1 FAT2 FAT4 FBLN1 FBN1 FBXL2 FBXW7 FCER1A FCER1G FCGR2A FCGR2B FCGR2C FCGR3B FCGRT FCHSD2 FCN1 FER FERMT1 FERMT2 FES FEZ1 FGA FGB FGF18 FGF21 FGF7 FGF9 FGFR1 FGFR2 FGL1 FGL2 FHL1 FHL5 FILIP1L FKBP14 FKBP4 FKBP6 FKBP9 FKBPL FLNA FLNC FLT1 FMO1 FMO2 FMO3 FMO5 FMOD FN1 FNBP1 FOLR2 FOXD1 FOXI1 FOXJ1 FOXL2 FOXN2 FOXN3 FOXO1 FOXO4 FPGS FPR1 FRY FRZB FSTL1 FTL FUT2 FUT8 FUT9 FXYD1 FXYD2 FXYD5 FXYD6 FYCO1 FYN FZD3 FZD4 FZD5 FZD7 GABARAPL1 GABRB1 GABRB3 GABRG2 GABRP GABRR1 GADD45GIP1 GALE GALNT12 GALNT3 GALNT7 GAREM1 GAS1 GAS6 GAS7 GAST GATA2 GATA6 GCH1 GCM2 GCNT3 GCNT4 GDAP1 GDPD5 GEM GFI1B GFPT1 GFPT2 GGT5 GGTLC1 GHR GIMAP4 GIMAP6 GIPC1 GIT2 GJA4 GJB1 GLCE GLE1 GLS GLT8D2 GM2A GMFG GMNN GMPR GNAL GNB5 GNG10 GNG12 GNG13 GNG4 GNLY GNS GOLGA6A GORASP2 GOT1 GP6 GPATCH2L GPC3 GPER1 GPHN GPM6A GPNMB GPR157 GPR171 GPR20 GPR22 GPR65 GPSM2 GPX2 GRAMD1C GRAMD2B GRB7 GREB1 GREM1 GRHL2 GRIA1 GRK5 GRM6 GRP GRPEL1 GSN GSTP1 GSTZ1 GTF2I GTF2IRD2B GUCY1A1 GUCY1B1 GUCY2C GYG1 GYPC H1-2 H2AC6 H2BC9 H3C11 H3C6 H4C11 H6PD HABP2 HAL HAND1 HAO1 HAP1 HBB HCFC1R1 HCK HCLS1 HCRTR1 HCRTR2 HDAC4 HDAC9 HDHD3 HEBP1 HECA HEG1 HES2 HEXB HGD HHEX HIBCH HIF1A HINT1 HIP1R HIRIP3 HLA-DMA HLA-DOB HLA-DPA1 HLA-DPB1 HLA-DQB1 HLA-DRA HLA-DRB4 HLX HMGB3 HMGCR HMGN1 HMHB1 HMMR HNF1B HNMT HNRNPF HOMER1 HOMER2 HOOK1 HOOK2 HOXA3 HOXB6 HOXB8 HOXC6 HOXD9 HP HPCAL1 HPCAL4 HPN HPRT1 HPS6 HSD17B11 HSD17B2 HSD17B3 HSD17B6 HSD17B8 HSP90AB1 HSPA6 HSPB2 HSPB6 HSPB7 HSPB8 HSPBP1 HSPG2 HTR3B HUS1 HYAL3 HYOU1 ICAM2 ICAM4 ID4 IDO1 IDS IER5 IFI44 IFI44L IFIH1 IFIT1 IFNA14 IFNA4 IFT56 IGFBP2 IGFBP5 IGFBP6 IGH IGLL1 IGSF6 IKZF5 IL10RA IL11RA IL12B IL18 IL18BP IL18R1 IL19 IL20RA IL21R IL27RA IL2RB IL33 IL36G IL36R IL4R IL5RA IL7 IL7R ILF2 IMPA2 INAVA INSIG1 INSL3 IP6K2 IPO4 IQSEC2 IRAG2 IRAK3 IRF6 IRS2 ISCU ISG20 ITGA2 ITGA7 ITGAM ITGAV ITGB1BP1 ITGB1BP2 ITGB2 ITGB4 ITGB5 ITGB8 ITIH5 ITM2A ITPA ITPKB ITPR1 IVNS1ABP JADE3 JAM2 JAM3 JCAD JCHAIN JPT1 JUP KANK3 KANSL1L KAZALD1 KAZN KCNAB1 KCNAB2 KCNAB3 KCNC3 KCND1 KCNE4 KCNJ8 KCNK1 KCNK13 KCNMA1 KCNMB1 KCNMB2 KCNN3 KCNN4 KCNQ2 KCTD12 KCTD9 KDM1A KDR KIAA0930 KIF13B KIF15 KIF18A KIF18B KIF20A KIF2C KIF4A KIR2DL4 KIR3DL1 KL KLF10 KLF13 KLF2 KLF5 KLHL12 KLRC3 KMO KPLCE KRT19 KRT23 L1CAM LACTB2 LAD1 LAMA4 LAMB3 LAMC2 LAMC3 LANCL2 LAP3 LAPTM5 LATS1 LBH LCMT1 LDAH LDB2 LDLR LDLRAD4 LEFTY1 LEP LGALS2 LGALS4 LGALS8 LGI2 LGR4 LHFPL6 LHX6 LIF LILRB1 LILRB2 LILRB5 LIMD2 LIMK2 LIMS2 LIN7C LIPA LLGL2 LMAN1 LMAN1L LMAN2 LMNA LMNB2 LMO3 LMTK1 LNPEP LOX LOXL1 LPAR2 LPAR3 LPAR6 LPCAT3 LPL LPP LRBA LRCH1 LRP1 LRRC19 LRRC31 LRRC32 LRRC41 LRRC59 LRRC8D LRRC8E LRRN2 LSAMP LST1 LTBP1 LTBP2 LTBP3 LTC4S LUM LXN LY75 LY86 LY96 LYL1 LYPD3 LYVE1 LYZ MACF1 MACROH2A2 MAD2L1 MAF MAFB MAGI2 MALL MAMLD1 MAN1A1 MAN2B1 MAOA MAP1B MAP3K2 MAP3K5 MAP3K8 MAP4 MAP7 MAPK13 MAPK6 MARCKS MARCKSL1 MASP1 MAST4 MBNL1 MC4R MCAM MCCC2 MCFD2 MCM2 MCTP1 MCUB MDFIC MDK ME1 MEAK7 MED31 MEF2C MEIS2 MELTF MEOX1 MEOX2 MEX3D MFAP4 MFAP5 MFNG MGAT4B MGP MIA2 MICA MICAL2 MICAL3 MID1 MIF MINDY1 MLANA MLLT11 MME MMP2 MMP28 MMRN2 MN1 MNDA MOAP1 MOCOS MOCS2 MON1B MPDZ MPG MPIG6B MPO MPP1 MPST MPZ MPZL2 MRAS MRC1 MRC2 MRM3 MRPL12 MRPL19 MRPL3 MRPL42 MRPS12 MRPS18A MRPS2 MRPS30 MS4A4A MS4A5 MS4A6A MSC MSLN MT1F MT1G MTARC2 MTF1 MTG1 MTRF1 MTSS1 MUC1 MUC13 MUC16 MVB12B MXRA5 MYCBP2 MYH10 MYH11 MYH14 MYH3 MYL2 MYL9 MYLK MYO10 MYO1F MYO5A MYO5C MYO6 MYO9A MYOM1 MYOT N4BP2L1 NAALAD2 NAB1 NACAD NACC2 NALF1 NANOG NAPA NCAN NCAPG2 NCF1 NCF2 NCF4 NCKAP1L NCOR2 NCR3 NCS1 NDC80 NDP NDRG4 NDST1 NEDD4L NEFM NEIL3 NEK7 NES NET1 NETO2 NEU3 NEUROD4 NEUROD6 NFASC NFIB NFIC NFKBIL1 NGF NGFR NIBAN1 NID2 NINJ1 NINJ2 NIT2 NKG7 NKX3-2 NLGN4X NLGN4Y NLRP3 NMBR NME1 NMNAT2 NMT2 NOTCH3 NOTCH4 NPAS3 NPR3 NPTN NPTX2 NPY1R NQO2 NR2C2 NR2F1 NR3C1 NR3C2 NRAS NRIP1 NRN1 NSG2 NSUN7 NT5C NTRK2 NTRK3 NUAK1 NUDT1 NUDT6 NUP58 NUP98 NUSAP1 NXPE4 OCLN ODAD2 ODC1 ODF1 OGN OIP5 OLFM1 OLFML1 OLFML2A OLFML3 OMD OPLAH OR1G1 OR2W1 OR3A2 OR52A1 ORC4 ORMDL2 OSBPL1A OSBPL3 OSR2 OSTM1 OTUB2 OVOL2 P2RY13 P3H4 PAEP PAK6 PALLD PALMD PAPSS1 PARVA PAX2 PAX8 PBX1 PBX3 PCBD1 PCCA PCCB PCDH12 PCDH9 PCDHA9 PCDHGB6 PCOLCE2 PCP4 PCSK1N PCSK5 PCYOX1 PDCD1 PDCD1LG2 PDCL PDE1A PDE2A PDE4D PDE4DIP PDE5A PDE6D PDGFA PDGFRL PDIA4 PDIA6 PDLIM2 PDLIM3 PDLIM5 PDLIM7 PDZD2 PDZD8 PDZK1 PEA15 PECAM1 PEMT PERP PFKFB2 PFKL PGC PGM5 PHAF1 PHB1 PHC2 PHEX PHF20 PHF21A PHF8 PHGDH PHOX2B PHTF2 PHYHIP PICALM PICK1 PIERCE1 PIEZO1 PIEZO2 PIGA PIGR PIK3C2B PIK3CD PIK3R3 PIP5K1B PITX1 PKD2 PKNOX1 PKP2 PKP3 PLA2G2A PLA2G4C PLA2G7 PLBD1 PLCH1 PLCH2 PLCL2 PLEC PLEKHA1 PLEKHA4 PLEKHA5 PLGRKT PLIN1 PLK2 PLLP PLN PLOD2 PLP1 PLP2 PLPP2 PLPPR1 PLS1 PLS3 PLSCR4 PLTP PLVAP PLXDC1 PLXDC2 PLXNB1 PMM1 PMM2 PMP2 PMP22 PNKP PNP POGLUT2 POLD4 POLR1F POPDC3 POSTN POU4F1 POU4F2 POU5F1B PPARD PPFIBP2 PPIC PPM1H PPP1R12A PPP1R12B PPP1R14D PPP1R16B PPP1R1A PPP1R26 PPP1R37 PPP1R3C PPP1R9A PPP2R1B PPP3CA PPP3CB PPP4R3A PRAME PRDM1 PRDM12 PRDM13 PRDM4 PRELP PREP PREX2 PRF1 PRG4 PRKAA2 PRKAB1 PRKAR2B PRKCB PRKCH PRKCQ PRKCZ PRKX PRMT5 PRNP PROCR PRODH2 PROM1 PROS1 PRPS2 PRR13 PRRG2 PRRG4 PRRX2 PRSS16 PRSS22 PRSS23 PRSS8 PSAP PSAT1 PSD3 PSD4 PSG3 PSG7 PSIP1 PTCH1 PTGDR PTGER3 PTGER4 PTGFR PTGIS PTH2R PTK2B PTK7 PTP4A1 PTPN22 PTPN3 PTPRB PTPRC PTPRE PTPRG PTPRR PTPRS PTPRZ1 PTX3 PVRIG PWP2 PXDC1 PYCARD PYGM RAB11A RAB17 RAB25 RAB29 RAB32 RAB33A RAB33B RABEPK RAD50 RAD52 RAD54B RAI14 RALGPS1 RAMP2 RAMP3 RANBP17 RANBP2 RAP1A RAP1GAP2 RAP2A RAP2B RAP2C RARA RARRES1 RARRES2 RASAL1 RASGRP3 RASIP1 RASSF2 RBBP8 RBBP9 RBFA RBKS RBM47 RBMS2 RBP1 RC3H2 RCAN2 RCBTB2 RCE1 RCN3 RECQL REEP1 RELN RER1 RERGL RESF1 REST RETN RETREG1 RFX2 RFXANK RGCC RGS13 RGS2 RGS5 RGS7 RHOQ RIBC2 RIN3 RIPK4 RMI1 RNASE1 RNASE6 RNASEH2A RNASEL RNASET2 RNF2 RNF39 RNF43 ROBO1 ROBO3 ROPN1B ROR1 RORB RORC RP2 RPGRIP1 RPIA RPRD1A RPS6KA1 RPS6KA5 RRAGD RRAS RRP12 RRP9 RSAD2 RTN2 RTN4 RUFY2 RUNDC3B RUNX1T1 RUSC2 RUSF1 RWDD1 RXRA S100A1 S100A10 S100A14 S100A4 S100A8 S100A9 S100B S100P S1PR1 SALL1 SAMD4A SAMD9 SAMHD1 SAMSN1 SARDH SAT1 SCARA3 SCARF1 SCCPDH SCGB2A2 SCN2B SCN3A SCN7A SCN9A SCNN1A SCRG1 SCRN1 SDC1 SDCBP SEC23A SEC23B SEC61A2 SECTM1 SELE SELENOW SELL SELP SELPLG SEMA3C SEMA3D SEMA3G SEMA5A SEMA6B SEMA7A SEMG1 SEMG2 SEPTIN7 SERINC1 SERINC5 SERPINB10 SERPINI1 SERPINI2 SERTAD2 SFN SFRP1 SFXN3 SGCA SGCE SGCG SGK1 SGMS1 SH2B3 SH2D4A SH3BGRL SH3BP5 SH3GLB1 SH3YL1 SHANK1 SHANK2 SHC3 SHISAL1 SHOX2 SHROOM2 SINHCAF SIRPA SIX2 SKAP2 SLAMF7 SLC10A1 SLC12A7 SLC15A2 SLC15A3 SLC16A4 SLC16A6 SLC16A7 SLC18A1 SLC18A2 SLC1A1 SLC1A2 SLC22A17 SLC22A3 SLC22A5 SLC25A30 SLC25A31 SLC25A6 SLC26A2 SLC27A6 SLC2A1 SLC2A3 SLC2A6 SLC33A1 SLC34A2 SLC35A2 SLC36A1 SLC39A4 SLC39A6 SLC3A1 SLC44A4 SLC45A2 SLC46A3 SLC49A3 SLC6A12 SLC6A9 SLC7A1 SLC7A2 SLC9A2 SLC9A5 SLC9D1 SLCO2A1 SLCO2B1 SLCO4C1 SLIT2 SLIT3 SMAD6 SMARCA2 SMARCB1 SMCO4 SMOX SMPD3 SMYD2 SNCG SNPH SNRK SNRNP25 SNRPF SOD3 SORBS2 SORBS3 SORD SOSTDC1 SOX10 SOX11 SOX18 SOX21 SPARCL1 SPART SPATS2L SPI1 SPINK1 SPINK4 SPINK5 SPINT1 SPINT2 SPRR1A SPRY1 SPTAN1 SPTBN1 SPTBN5 SRD5A3 SRGAP3 SRGN SRP54 SRPX SSNA1 SSPN ST14 STAB1 STAP2 STARD7 STEAP1 STIL STIM1 STK26 STK32B STK38L STMN1 STN1 STOM STRA6 STX18 STXBP1 STXBP6 SULF1 SULT1A1 SULT2A1 SULT2B1 SUSD5 SV2B SVEP1 SVIL SWAP70 SYNC SYNE1 SYNE2 SYNJ1 SYNM SYNPO SYT17 TACC1 TACC3 TACR2 TAF1D TAF5L TAGLN TAOK3 TAS2R14 TAS2R4 TBC1D16 TBKBP1 TBL3 TBX19 TBXT TCEAL2 TCF21 TCF4 TCIM TCN1 TDP1 TEK TENM3 TENT5C TES TEX2 TF TFAP4 TFE3 TFPI TGFB3 TGFBI TGFBR2 TGIF1 THAP4 THBD THBS2 THBS4 THEM6 THEMIS2 THTPA THY1 TIE1 TIMM17B TIMP1 TIMP3 TIMP4 TLN1 TLR3 TM9SF1 TMC5 TMCO6 TMEM131L TMEM143 TMEM165 TMEM176A TMEM176B TMEM260 TMEM268 TMEM47 TMEM62 TMEM97 TMOD1 TMPRSS4 TMT1A TMX4 TNC TNFAIP8 TNFRSF14 TNFRSF1A TNFRSF1B TNFSF14 TNK2 TNS1 TNS2 TNS3 TOM1L1 TOM1L2 TOR1A TOR1AIP1 TOX3 TPD52 TPD52L1 TPM1 TPM2 TPP1 TPRA1 TPSAB1 TPSB2 TPSD1 TRAF3IP2 TRAF4 TRAF5 TRAPPC14 TRAPPC6A TRIM25 TRIM31 TRIM36 TRIT1 TRPC1 TRPV2 TSPAN1 TSPAN12 TSPAN2 TSPAN32 TSPAN4 TSPAN7 TSPAN8 TSPYL1 TST TTBK2 TTC38 TTC9 TTLL12 TTLL4 TUB TUBA8 TUBB2A TUBB4B TUBB6 TUFM TUFT1 TUT7 TWF2 TWIST1 TXK TXN TYROBP UBE2H UBE2M UBE2W UGP2 UGT2B28 UGT8 UPK1B URB1 USB1 USH2A USP47 VAMP1 VARS1 VASH2 VCAM1 VDR VGLL3 VIP VIPR2 VNN1 VNN2 VPREB3 VSIG4 VWF WASF3 WASHC3 WDR25 WFDC2 WIPF1 WIPI1 WNT10B WNT4 WNT5A WNT7B WSB1 WT1 WWC1 XBP1 XDH XIAP XPA XPNPEP2 XRCC4 YAF2 YARS2 YKT6 ZBED1 ZBTB10 ZBTB33 ZCCHC24 ZCWPW1 ZDHHC13 ZEB2 ZFHX4 ZFP36L1 ZFPM2 ZKSCAN3 ZMYND8 ZNF106 ZNF107 ZNF165 ZNF214 ZNF217 ZNF248 ZNF276 ZNF280A ZNF286A ZNF3 ZNF385D ZNF423 ZNF443 ZNF451 ZNF473 ZNF516 ZNF552 ZNF593 ZNF606 ZNF614 ZNF668 ZNF711 ZSCAN5A ZWINT
Column: peerj-14-20703-s005.xlsx-DEGs_sig-Unnamed_0

Paper: PMC12880091
